Source: Rummagene, which extracts columns of genes from supplementary tables. Genes are given as human symbols even where the study used another organism, and not in the table's order.

Genes (6): BMAL1, CLOCK, NPAS2, NR1D1, PER1, RORB
Column: srep15891.nxml--Gene
Caption: CLOCK, RORB, ARNTL, PER1 and NR1D1 genes, but none for CRY2 and CRY1 genes (**Table 2**)  Association analysis between SNPs and Parkinson’s diseaseAA/AB/BBbNPAS2CLOCKRORBARNTLPER1NR1D1

Paper: PMC4623766
